Paper: PMC13658129
Gene lists read by software from the paper's tables and supplementary files (Rummagene). Names were converted to human gene symbols, whatever the organism studied; row order is not kept.

Column: 44386_2026_86_MOESM1_ESM.docx-0-Kinase; 44386_2026_86_MOESM1_ESM.docx-3-Kinase; 44386_2026_86_MOESM1_ESM.docx-9-Kinase
Genes (8): BRAF KIT SRC RIPK2 ERBB2 ABL1 EGFR PDGFRA

Column: 44386_2026_86_MOESM1_ESM.docx-10-Kinase
Genes (7): SRC PDGFRA RIPK2 BRAF EGFR ABL1 KIT

Column: 44386_2026_86_MOESM1_ESM.docx-11-Kinase; 44386_2026_86_MOESM1_ESM.docx-12-Kinase
Genes (6): EGFR SRC PDGFRA KIT BRAF ABL1

Column: 44386_2026_86_MOESM1_ESM.docx-14-Kinase; 44386_2026_86_MOESM1_ESM.docx-16-Kinase
Genes (7): PDGFRA BRAF ERBB2 SRC EGFR ABL1 KIT
